Gene lists read by software from the paper's tables and supplementary files (Rummagene). Names were converted to human gene symbols, whatever the organism studied; row order is not kept.

Genes (11): DNAH8, HTRA2, NDUFA2, NDUFV1, NDUFV2, PARK7, SEPTIN5, SLC6A3, SNCAIP, TH, UQCRH
Column: 1471-2164-13-134.nxml--KEGG
Caption: and 44% of these were differentially expressed in our microarray assay (Figure 5, Table **11**)  List of genes with altered expression according to microarray analysis related to KEGG pathway of Parkinson's diseasegeneTHVMATSCL6A3HTRA2NDUFV1SNCAIPPNUTL1CYCSUQCRHSIP2SLC25A6UCHLVDAC2ATP5EP2NDUFA2SEP4UBE2J2NDUFV2UBE2HUBE2L3UBQLN1USP36SIP3UBA1SEP1UBE2E2DJ-1CYC1ATP5G2ATP5E

Genes (25): ATP5F1E, ATP5MC2, CYC1, CYCS, GEMIN6, GEMIN7, HTRA2, NDUFA2, NDUFV1, NDUFV2, PARK7, SEPTIN4, SEPTIN5, SLC25A6, SNCAIP, TH, UBA1, UBE2E2, UBE2H, UBE2J2, UBE2L3, UBQLN1, UQCRH, USP36, VDAC2
Column: 1471-2164-13-134.nxml--Human

Paper: PMC3364883
